Gene lists read by software from the paper's tables and supplementary files (Rummagene). Names were converted to human gene symbols, whatever the organism studied; row order is not kept.

Genes (1668): NAP1L4 GASK1B SYNRG SGK1 PTTG1 CDK6 CTSC STRBP AHCYL1 BIRC5 CD48 SRSF2 AP2A1 PPP1R35 SP1 FCRLA UBB SUDS3 SERPING1 CCT3 MYBL2 NUDC PEBP1 MIDN IFI27 BIN2 ZBTB20 SEC61B TSPO IFNGR1 ATP6V0D1 H3-3A YPEL2 MPC1 RPL36AL SECTM1 SNRPE FAR1 NT5C3A TBCC BST2 CD300E TSPAN4 NOP53 SMAP2 BTG3 BTG2 PHAX ZNF385A ATP5PF PTGES3 FKBP5 SP100 SMC4 B4GALT3 GLS NUCB2 MRPS26 RPL31 MS4A4A LGALS2 CCNY CD3E RBMS1 CDC42 TAF15 RAP2B COX7B SELENOM SQOR WASHC4 SSRP1 MRPL51 GZMK RPL12 ERP29 VTI1B PTGER4 MKI67 EEF2 RPS27A PARP9 EIF5B EZR ORC6 GMPPB ANAPC16 GNAQ CD63 PRF1 TMED2 UBE2S CARD16 RAB31 STX11 KIF2A EPB41 CSDE1 HMGN1 ANXA1 MAPKAPK3 GAA NOTCH2 ATP6V0B FKBP3 NAPSA USP15 SEC11A NUMB NAGA RUBCNL PSME2 GSN SH3BGRL FOS RPL36 QKI CENPC SLC11A1 OSTF1 PAX5 ST8SIA4 CD82 MAP3K2 HSD17B4 UTRN TP53INP1 CD83 GTSF1 CACYBP ATP6V1A ATP6AP2 SS18L2 STAT5A OXCT1 SLC38A2 CLEC2D CMIP MAP3K3 PPIB ADGRE2 TCF7L2 DUT CAT DERL3 GYPC SLAMF7 MTMR6 MAPKAPK2 RPL36A ALOX5 GPR183 GRB2 CPPED1 PCBP1 SUMO3 ITSN2 FES RRP1B PRPF31 RPS19 CTSH HIPK1 GLRX CEBPD NUCKS1 VAMP3 GNB4 BAZ1B SERPINA1 RPL10A EIF3E CD69 CXCL10 FGD4 VIM SUSD3 NAP1L1 CD180 RPS6 IKZF3 HSP90AB1 RPL29 DDIT4 SELPLG HEBP2 KRR1 RPS27L CD164 AP2S1 POLR3GL FTH1 KMT2A S100A8 CNR2 TNFRSF17 SMARCB1 PTAFR HINT1 PLEC LIPA EHD1 CARD11 IRF8 CD27 CD4 JOSD2 RPLP2 HEXB PPM1K ABI3 TECR NFAM1 HACD4 PHB2 PAK1 SDCCAG8 PLTP CAST NUPR1 F13A1 CD79B PDIA2 PRDX6 HRH2 CD79A DCTPP1 PDIA6 LHFPL2 IER2 CDCA7L TIMP2 SMARCD1 SPTAN1 CWF19L2 ID2 CLEC7A ZNF217 EPB41L3 LST1 WDFY3 ISG20 CD44 ACTG2 EIF4B PDK4 SLC15A3 DICER1 CCL5 SYPL1 CSF3R SNX6 PCNT ARID4B RAC1 TNS3 TET2 PNN LAMP1 CTSZ U2SURP B4GALT5 IL6R CLIP1 S100A12 LTB FBXW7 MS4A7 PIAS1 WASHC2C CBR1 CCDC88A CENPF GMFG RPS23 BLK IRAG2 ARPC5 SH3BP2 TMEM243 MYOF CDK12 STRAP RBM38 OFD1 UBE2N CEBPB PNOC GNL3 CYP27A1 TGFBR2 CD86 NT5C CD3D ARHGAP26 IFT57 RAN POU2AF1 RPS2 ANXA5 ATP5F1A CIRSR TNFAIP2 CD22 AP1S2 PSIP1 MRPL22 RGS2 SMAP1 SLC25A37 VMP1 NAE1 GIMAP8 WDR43 CASP4 HCK SSR4 SIRPA SLC25A38 FCER1G LRRC25 RNPS1 STX12 SRP14 SLC66A2 BIK PRDM2 REXO2 RSBN1L FCGR3A ZCRB1 BIRC3 JCHAIN PREX1 CHD4 SAMSN1 CR1 CEBPZ RHOA HLA-DRB5 SNRNP25 MANF LGALS1 BASP1 POLE4 CHCHD2 DDX18 RPS7 TRIP12 MYL6B PRPF40A BLOC1S4 C3AR1 SNRPA ZYX NME1 GIMAP4 ATP6V1F AGTPBP1 RUNX3 ORAI2 S1PR4 LILRB2 SLC43A2 SLC38A1 IGL NKG7 TLK1 NHP2 PTPRJ ALDH1A1 CYRIA ZBTB16 SLC7A7 MRPS21 MAGOHB VAPA DUSP6 CFP EXOC1 PPM1M KLHL6 JAML PARK7 CTBS NDUFAF3 ECHDC1 TCN2 RAB29 FUS GDI2 RASSF4 CEP170 APOC1 HIF1A HNRNPK TNFRSF1B YTHDC1 PTPN2 CLIC1 RPS29 ILF3 SP140L CD74 CEBPG MARCKSL1 BANK1 HADHA SRM CST7 PPM1G SRSF7 RPLP0 TMSB10 MFSD1 SLC66A3 OGFRL1 FOXN2 RAB14 LPXN PCNX1 UBE2J1 HLA-DQA1 RACK1 BPTF PTK2B ADK RPL7A RPL14 CCR7 CCNB1 GPCPD1 CSTB UCP2 GLB1 SCARB2 FXYD5 DAD1 FKBP2 ZFAT TMEM127 ARF4 FDPS SWAP70 CHP1 TLN1 HNRNPA1 CYFIP2 C1QBP NPL SFT2D2 RILPL2 RNH1 GRINA MCM5 CD72 NDUFV1 BNIP2 SNX10 LSM2 LSM7 DRAP1 TMEM156 MYO1F CLTC DOK2 VAMP5 SMIM10L1 RPL6 LIMA1 MPC2 CLTA TUBA4A RPLP1 S100A11 MBD2 SMARCC1 POLD2 OST4 PECAM1 NMI VMA21 BLTP1 CTSS FCRL2 AP1B1 COPZ1 FUCA2 TPI1 HIPK2 CD3G SNRPB CREG1 SNU13 BRI3BP TAOK1 UPF3A P4HA1 PKN2 HLTF BLOC1S1 NUDT16 C1orf162 LAIR1 COXFA4 TFEB SPI1 ASAH1 CHMP7 TLE5 PRDM1 ZFYVE16 BLVRA DDOST MAP4K1 RPL22L1 ADAM17 RPL19 BACH2 TMEM170B MYO1G TIMP1 RITA1 NOP56 STAT2 RAB32 RPL27A OSBPL10 PRDX4 ATP5IF1 FAM120A AICDA SYTL1 MIB2 DDX6 ETS2 SLX9 TMA7 SPAG9 MTRFR POLR2H ACTB DOCK8 FBXL5 RPL13 NDUFA5 JAK1 SPCS1 NDFIP1 C19orf38 FBL TAGAP TMEM14C CD320 BIN1 LILRB4 CCL4 CMSS1 CYB5R4 KMT2C RPS11 ACADM IDH2 TRAM1 DEK CD68 DARS1 RAP1A ARL8A ZFHX3 S100A4 KLHL42 POP5 GZMA CMKLR1 PPHLN1 CXCL9 MIS18BP1 MKRN1 DCAF13 PRAM1 HINT2 PLXNB2 H2AZ1 MS4A6A ATF7IP S100A10 GBP4 PRELID1 TUBB4B LDHB FADS3 EBNA1BP2 MAP2K1 PSMA4 RASA2 CCND2 PCNP LYN FLII USP3 LAMTOR4 PAK2 PILRA PRDX2 MOB1A CDC42EP3 RAC2 CITED2 JUND ZBTB7A FTL GIMAP6 TRAF3IP3 FGL2 CD84 RASSF3 NAAA GIMAP2 CNPY3 ANP32E MNDA IP6K2 ITM2B RPL10 SAP30 JAK2 RRM1 NDUFAF8 ABLIM1 TMED5 GPNMB SH2B3 BCAS4 SYNE1 TMEM134 TPT1 EIF4EBP2 BCL7A PDIA3 SELENOW HELLS OAZ1 IL18 CNIH4 CYB561A3 RBM39 SETX BAZ1A USP4 PSTPIP2 ATP5F1B FNIP2 SMCO4 ZC3HAV1 MTPN SOAT1 LILRA2 SCIMP NUP214 TOX ADPGK ARHGDIB PARP1 FMNL2 EED SNRPF HLA-DQA2 DDX39A NICOL1 STOM LIMS1 CD36 RANBP1 UPP1 GCHFR RAB8B ATOX1 HAX1 PGLS TSPAN14 KCTD12 DYNLT1 OCIAD2 LYAR SNAP47 TGFBI MDH1 CANX SELENOK GAPDH IVNS1ABP TM9SF2 SDC3 PUM1 YWHAG PIK3IP1 ACSL1 SRPK1 PLSCR1 GLIPR2 CELF1 GPATCH4 ZFP36 LSP1 MFAP1 FPR1 SRRT FRMD4B SPG11 FCGRT HDAC1 RPL32 ME2 EIF1AY WASF2 TERF2IP RPL8 TMEM176A SH3GLB1 LAPTM5 ZEB2 CORO1C KMT2E STIM2 NDUFV2 BOLA3 AGFG1 PSAP ELOB CHST12 NIPBL IL7R KIAA0930 COX5B LDHA GZMB DMXL2 UBE2D2 RBM47 RAD21 ANKRD22 SP140 MGAT4A MRPL55 SLC1A3 COX20 RALGPS2 FCMR HNRNPA0 CMTM6 MDM2 HELZ PLCG2 P2RY8 PTPN12 CKS2 RGS13 TNFRSF13C MRPL9 FUBP1 SLA SAMD9L ASAP1 MT-ATP8 CTSA GOLGB1 NIPSNAP2 NPM3 YWHAQ VPS35 FUCA1 FAU CALCOCO2 ARPC3 FERMT3 BTF3 THRAP3 MICU1 HSPD1 MPEG1 PPT1 RCN2 LMAN1 LPP RBM8A IRAK3 SLC36A4 SLCO2B1 TCIRG1 RPL21 CHMP5 NPC2 ITGAE SINHCAF HNRNPU MRPS9 ROCK1 ARHGAP15 SHTN1 ESYT1 SAMHD1 RPL30 DUSP1 NASP TUBB CENPM BACH1 MAML2 SPTBN1 GNB1 RPS28 GSTO1 MRPS12 RPS16 ADAM10 CRTAP LY86 RBP7 TMEM179B EGR1 JSRP1 TMEM219 MS4A1 TXNIP EDF1 WSB1 SNRPA1 SRSF8 SNRPN COX6C AGPAT3 RPA1 ST6GAL1 RDX EIF3F RPS14 HADH DECR2 LNPEP ETS1 DIAPH2 NCF1 TMEM59 MDFIC SAT2 APOBEC3G HMGB1 LCP2 NINJ1 PLIN2 CASP1 LRRK2 PRMT2 PTTG1IP EHBP1L1 CCT7 TGOLN2 FABP5 PIK3AP1 CENPU GZMH XRCC6 TMEM33 WAS CCDC91 HCLS1 RPL3 NSMCE1 MGST2 REL PRNP LRPAP1 RPL27 HSBP1 PTEN IRS2 ARPC5L DMAC1 LASP1 RHOG TCP1 RPS12 NFIC PLEKHF2 RPL13A EBP GM2A LCK MYC NOP58 RPS21 LPGAT1 LY96 LPCAT2 OPTN BEX3 NACA PWP1 CDK2AP2 CXCR4 KCNAB2 KIAA0513 C1QC FKBP15 EPSTI1 RNF126 ZCCHC7 TMSB4X RPL37A RNASE6 CAP1 SEC11C NAGK REEP3 ASB2 RAB11FIP1 ATP5MJ EFHD2 CYBA PIM2 DTYMK ZFAND5 CHMP2B TTN ABCA1 RPS4Y1 AKAP13 GBP2 FGR MRPL40 SMDT1 GPSM3 SHMT2 LGALS8 TAX1BP1 SERPINB6 PAG1 SPAG4 C5AR1 IFNAR1 VCP NUCLEOLIN PNISR OSBPL8 SNRPD2 CAPZB GNG11 RPL37 HNMT SOS2 CFAP97 DCP2 H4C3 GRN TPM3 ZRANB2 CD19 CREBRF IL4I1 RUNX1 TMEM176B LMO4 TCF4 RASAL3 RPL39 ARL4A MAP3K1 CDK4 CD40 SRP68 CLEC12A DAB2 MT2A MRPS34 RPS3A RPL34 DNAJC13 KLHL8 SEC61G RNF130 CD46 VASP TMIGD3 MSN LYZ SRSF3 CALM2 RPL4 IGSF6 CLEC4E SKAP1 SGK3 SMC6 NSD3 MPP1 YTHDF3 PGK1 RPS18 RNF149 SON KIAA0040 STOML2 MRPS18B AGO1 HDIP1 PRDM15 RHOQ P2RY13 RHBDF2 MCL1 EZH2 MRTO4 EBF1 UBAC1 RGS16 CCR1 RASSF2 SIVA1 IL13RA1 CPEB4 GUSB SLC31A2 PRKAG2 JTB GMDS SRSF10 FCN1 PBXIP1 EIF4EBP1 RPL18 GSTP1 ECH1 CDC20 UQCRH CORO1A ZDHHC7 GPX4 ABRACL BTF3L4 HMOX1 ZDHHC20 TPM2 RGL1 RPS8 AKIRIN2 GBP5 TMEM50A RAB7A HIPK3 DNAJC15 S100A9 HLA-DMA FNDC3B BUB3 KIF20B MAGEF1 RPL28 HSD17B11 HSP90AA1 TOMM20 NIBAN3 PTPN7 IMPDH1 ADAR GLIPR1 ATG3 COTL1 ILF2 RIT1 ZNF106 TCEA1 RAB10 DPYSL2 PYCARD XRN2 CAPG IL6ST TMEM123 PDCD6IP MRPL36 RPL24 PDCD4 TOP2A RNF141 GTF2I BTG1 ATIC KDELR1 SMAD2 NFKBIA CARD19 PPFIA1 LYST ABHD17A BRIX1 RFTN1 NHERF1 MTCH1 TNFSF13B SIT1 PAICS YEATS4 PBRM1 GLUL GADD45B VCPIP1 KLF9 RPL35 C6orf62 DSTN ARL8B PLXDC2 ATP5F1E NCKAP1L BAZ2B ST13 MSRB2 RPS3 NDUFB1 TLR2 TFEC ADA TFAM CALR SRSF5 CD55 SERPINB1 ENO1 SSH2 PPP1R14B MLXIP FAM91A1 TPP1 JARID2 THEMIS2 TGFB1 CDA DDX24 JUNB PGD VSIR CCT4 RPS20 FKBP11 ARHGAP18 LSM5 CD14 H1-3 TMED9 CSF2RB PTMA NAXE DOCK11 GPR65 UBE2R2 POU2F2 PRDX3 WDFY2 LMO2 SLC40A1 SEC14L1 TSTD1 MSRB1 MEGF9 CSTA EIF2AK1 GPR160 ACP1 NPM1 EIF4A2 CNTRL DKC1 RNPEP RPSA AIF1 PF4 RPS27 ANXA2 ARID5B KIF5B SOX4 PRCP CNOT6L GADD45GIP1 NABP1 RTN4 RPS5 HSPA4 ANAPC5 RBM26 IL16 SIGLEC1 MBNL1 TLR5 BOD1L1 ENY2 SRGN SPPL2A VPS13C IRF3 VCAN MGAT1 THOC7 APLP2 PDIA4 TUT7 SOD1 MFN1 RHOH RPL35A TRMT112 DENND2D CSGALNACT2 ATP5MC1 UBE2D1 ACSF3 TNFAIP8 LILRB1 IFI6 CREB5 CHST11 LUC7L3 ADAMDEC1 ALOX5AP C9orf72 TCL1A DUSP2 CD1D RRAS2 HNRNPM PPP1CC CD37 ZNF22 RNF144B RYBP P4HB KPNA2 TNFAIP3 CBX5 MBOAT7 KLF10 ACAP1 FGD2 EMP3 KIAA0232 TYMS MZT2A TMEM131L MARCHF7 KLHDC2 GNS CKS1B GIMAP7 FLOT1 TPX2 TSPYL2 SPIB PLXNC1 LSM3 NDUFS7 PSMD8 PARP14 IFIT3 GAS7 FMN1 RUVBL2 STK17B UCHL5 OSBPL11 CYFIP1 SERINC1 LCP1 EVI2B LILRB3 EEF1A1 MRPL4 BCL11A HAMP HMGA1 HNRNPD EIF3D C19orf53 GLO1 VAMP8 CDC50A CCL18 NCF2 FAM162A ITGAM XPO6 GCSAM PLEKHO1 DOCK2 SPTLC2 FUOM RIN3 RPS15A RXRA SET RNF13 ERLEC1 MAPK1 DUSP23 EVI5 CFD TET3 TYROBP FLNA SYNE2 SNN NUSAP1 FOXO3 MACROH2A1 PCED1B GNB2 SLC71A2 ATP2A3 SNAP29 S100A6 ISOC2 IKZF1 ATP6V1C1 CMC1 RPS17 TUT4 UBTF FYB1 DBF4 NGLY1 ATF6 MCM7 H2AC6 RPL17 AFF3 NUDT3 RASGRP3 SNRPD1 CAPZA2 RPS4X APOE EPC1 HSP90B1 MARCKS RPL5 TES AOAH PHC2 NARS1 CSNK1A1 AP3S1 GTF3A LRP1 EFR3A TYMP MRPS31 SULF2 SKAP2 KYNU TSPAN13 SERBP1 CD52 BICD2 ERGIC2 CTSL STXBP2 ADAP2 ACER3 LGALS3 SEL1L3 PELI1 TXN IRF4 GPBAR1 SEPTIN1 CLPP KRT10 RPL41 CYCS TRPS1 SEC62 PPIH CST3 SERP1 IL17RA ATP5MC3 EXOSC8 GNAI2 PTBP3 ATXN7L3B LILRA5 ACAP2 ITGB2 EEF1B2 IFIT2 ABHD2 RAB30 PSMB9 HLA-B FOXP1 AFF1 CXXC5 CAPZA1 C1QA FCGR1A RFC1 SH3BGRL3 STAT1 ADGRE5 GBP1 TARS3 ISCU SRGAP2 TNFSF10 UQCR11 RALB LGMN HERPUD1 FLI1 TERF1 PLXND1 RPS26 ODC1 METTL9 CAPN2 PLEK WARS1 NUP210 C12orf57 IPO5 CTSB HNRNPAB RPL23A MRPL1 CELF2 PHF6 LAPTM4A GNA13 ERH CREBL2 TNKS2 SUSD6 APOD ATP5PD FNBP1 ARRB2 MARCO MZB1 RRBP1 ANP32B UXT RRP7A UBL3 MYO5A PA2G4 PRKDC MSI2 DPYD THBS1 MED10 BLNK SAT1 TBXAS1 NOB1 PRP4K DCUN1D5 NCEH1 NAMPT COMT TSPAN3 CMTM3 PPP1R2 TFDP2 CYRIB CD93 FCRL5 MARCHF1 RTN3 ARHGEF6 NCOR2 CNN2 ACSL3 CTNNA1 RPL7 ITGB7 PTPRE CFAP298 GNG5 TALDO1 H1-2 ALDH2 CCDC85B ARL4C LTA4H USP11 SLC25A4 TMEM167A KCNE3 VPREB3 TRIB1 E2F3 LACTB H1-4 ATP6AP1 B2M BLVRB SLC8A1 APOL6 RPL18A TRAF5 PLBD1 NR1H3 CXCL16 MAF EEA1 RPL11 RPL39L CCT2 IFITM3 PDXK EVL CD302 HLA-DOB BCL2A1 CD163 GRK3 RPS10 RRP15 CCT8 HECA TNRC6B FAM107B GNAI3 HSPE1 SUPT16H SPATS2 NOP10 COLGALT1 DNAJC19 ARHGAP25 SSR2 LRRFIP1 MT-ND4L CSF1R ERGIC1 DTX1 IMPDH2 MAFB NCOA4 HSPA8 HERC2 RPS9 ZBTB38 CPVL INSR ATP6V0E1 RPS15 SEPTIN6 IDH1 CHST15 ASPM SPG21 TRAPPC2L JDP2 SCPEP1 CHD1 TLE4 TNFRSF1A TRANK1 SNX27 PICALM FOLR2 RPA3 LGALS9 TRIM44 HEBP1 EIF5 IRF2BP2 SMC3 NCF4 CERS6 SMC2 ATP1B3 RBPJ TUBA1A IGLL5 SLC25A24 TIMM10 MYD88 STK17A LAP3 SRGAP1 ADISSP RASSF6 IMP4 PRMT1 YBEY HLA-C FEM1B ARGLU1 CD2 RHOB MT-ND1 EMILIN2 CRELD2 TBL1XR1 SPCS2 ASGR1 VPS29 PUM3 MIF IL2RA TLR8 MCM3 IFITM2 TMT1A SDCBP NFKBIZ HSPA5 DCTN4 PDCD5 PKM DDX54 CYBB MZT2B CD81 PDCD2 C1QB SNX18 XBP1 CD300A TUFM TUBA1B SEPTIN7 TRAP1 IMP3 TKT NUFIP2 VSIG4 RPS25 TRAPPC6A RNF213 IQGAP2 IQGAP1 ACTR2 ANXA2R TSC22D3 BMP2K GRHPR ST6GALNAC4 BCL2 CCDC167 GON4L IFI44L EPRS1 HMOX2 NACC2 PJA2 PDLIM1 RPL9 CKLF GOT2 EIF5A SPOCK2 SDF2L1 SIGLEC7 HNRNPC OTULIN
Column: 13073_2022_1110_MOESM6_ESM.xlsx-myeloid1-gene
Caption: We merged the data from all samples with batch correction and thereby obtained 73,89**6**  Additional file 6: Table S4. Top markers of the general clusters

Genes (1945): RBM28 NSD1 MBD3 TLR2 RBCK1 BCL7A FCRLA FURIN TCL1A SNRNP200 NPC2 MPEG1 PFDN5 SENP5 CTSL MXD4 RGS19 PARP1 S100A6 SPI1 GNAI2 ENDOG CTNNA1 CBX6 PRP4K KRT10 DMXL2 DHRS3 SH3GLB1 PPM1G SLC1A5 CCDC170 SIRPA DOCK2 ABR FMN1 PLTP CDC42 TIMM8B SCAND1 TRAF3 ADGRE2 AKAP13 CFP RBM3 CD3D HNMT DNAJC19 GAK TUBA4A GSTO1 VPS13C PCGF5 HEXD LENG8 NCOA3 PER1 GLDN GNL3 HSPA5 CCDC85B PRRC2C CD300E TMEM70 GPR155 SENP6 ATOSB NICOL1 MARVELD1 ALOX5 H1-0 RPL36 NSA2 PLB1 RIF1 CYFIP2 CCR1 MT-ND1 PIKFYVE CD8B AURKAIP1 UCP2 XPO1 ITGA4 PURA SLC4A2 CPVL EP400 H2AC20 CCNL1 VAT1 MAPK1 IFT25 CPNE3 CNPY3 WBP1L DUSP3 KDM5A ZNF524 RPL41 GYPC ARMCX3 AKAP9 SSBP1 LY96 SMG6 ARRB1 RPS27 CD302 FBL CDC123 HEXB SMARCC2 PSEN1 CKLF VPREB3 ASPM FRG1 GSAP GPR160 PLEKHA3 ARB2A ELOVL1 PSME1 MSR1 EIF4EBP1 ATG12 REV3L RAB8B PPP3CA ARHGAP15 FPR1 SNF8 CD8A ANKLE2 APPL1 BLK SRPK2 SERPINB6 CCT7 RPS21 CTU1 METTL14 DNAJC3 EIF4B EPSTI1 KIAA2013 TMEM160 RBL2 GNA15 H2AJ SRP14 PNRC2 TRAF5 CHMP3 TAGLN2 SIGLEC1 CERS6 LSM4 UHMK1 PABPC4 PRPF38B CD79B F13A1 UBE2I PRKDC PNRC1 ZC3HAV1 PNOC PDS5A PHLDA3 RSRP1 CEP57 PTTG1IP B3GALT6 RPL17 HYCC2 PDAP1 POLR2B ASGR1 THOC7 ZGLP1 CYTIP YPEL5 DR1 SNRPC MAZ RILP ARGLU1 MARCKSL1 RTF1 PTPN12 EMILIN2 AXL SUZ12 SDC3 EIF4G2 FRAT2 VPS26B HSP90AB1 DPYSL2 IRF1 ARHGDIA NOSIP GGNBP2 HLX NAA60 HRAS MIA3 EEF1B2 TLN1 EMP2 GPR174 LUC7L3 VAMP3 PET100 RAB1B TPP1 SLIRP CCDC137 NAA38 CD27 MARCHF2 ATXN7L3B FSCN1 DHX9 FAM174C SMU1 C3AR1 PIK3CD RPS17 FAM111A NDUFA5 ELL2 TGFB1 MTF2 SERP1 CSNK2B EBI3 RPS29 AICDA SNRPE GAA ATP6V0D1 MCM5 CDK5RAP2 NPL ANKRD36C PRRC2A LTB4R FES GMCL1 FLT3 NEMF STK4 SUMO3 NIBAN3 RPS23 UQCR10 MYCBP2 AGO2 YAF2 S100A9 RPAP3 PKM ADAP2 NPM1 TUBB TMED9 MRPL20 RBM38 MPHOSPH8 FLOT2 FMNL1 A1BG RNH1 MBOAT7 MPST GHITM GNB2 LPXN TMA7 MLX IL6ST LGALS3 PFKL RPL22L1 TRMT1 AKAP17A COTL1 TULP4 JOSD2 GTF3A IER5 TNFRSF17 ATP6V1F MRPS31 CTNND1 LIPA RAB20 NDUFA3 LIMA1 HIF1A HCK HNRNPH3 BLVRB SLC15A3 WASHC1 RBM25 TMEM219 CENPB SLC8A1 ERO1B PCMTD1 CORO1B HSPB1 USP14 ADK KPNA4 ZFP36 VPS4B PAXX CARD16 MAD1L1 HPCAL1 FOXP1 ATXN10 LILRA2 ZYX MRC1 ARIH1 TMEM121B CSRP1 PRPF6 DHRS4L2 VPS51 TMEM170B RSBN1L TYROBP NFAT5 RPLP2 CCL4 SMIM3 TLE4 CCNY S100A11 SIPA1 ANKRD13A TYK2 RPS3 DECR2 CDC40 CFD OCIAD1 HELB MAP1S ANKRD13D SNU13 RASA2 EIF3G IL10RA NAP1L1 P2RX4 ZNF638 BLOC1S2 FYN EDF1 PLEK MS4A1 HUWE1 LGALS9 CAND1 PARVB NEU1 NBEAL2 CHRAC1 TTYH3 IK MICAL1 PLEKHA2 FGD4 SLC11A1 PLAC8 COX5B IRAG2 YBX1 RGS18 PLOD3 ERH DEF8 GNLY ALDH2 SLA ZCCHC7 SNX5 PTMS BIRC6 SNRPD2 RASSF4 PPT1 TMSB4X OSBPL10 TYMS S100A10 KPNB1 VAMP8 PPM1M PTPN18 ERLEC1 TPP2 MED15 SCRG1 PDLIM1 PPIB SEC61G SAMSN1 TXNIP SERPINB1 NUCLEOLIN PICALM UBALD2 PPP1R18 RAP2B GAS6 ZNF467 CNST KMT2A CMPK1 EBF1 RAB34 TANGO2 HERPUD1 RUVBL2 SSU72 BSG IKZF3 BCLAF1 YTHDC1 ERP29 LAP3 G3BP1 FCGR2B BIK PDCD10 RPS20 PIM1 MAT2B ATRX RAB31 PPM1K ABI1 CHST15 DDRGK1 ATP5F1E PAICS TRAPPC10 EMB GCHFR TREM2 SIGIRR NISCH LPCAT2 NRGN TSLIG2 MFSD1 PALD1 BBC3 MEF2A DTX1 CEBPD CIRBP HK3 PREX1 PARP10 HCLS1 C1orf122 CEBPB IFI16 MSRB2 RPL31 AHCTF1 MZT2B SINHCAF SLC43A2 TLR7 CTDSPL2 RNASET2 POU2AF1 PPIL4 SMNDC1 KCTD12 EML4 CDK13 ZNF292 FNBP4 TBXAS1 TMEM176B ABHD2 EIF1B EPB41L3 BHLHE41 FCRL2 CIDEB TMSB10 ZCCHC17 MT-ND5 ZFR SRGN CHP1 TAF15 NDUFC2 ARL8A IL6R PTPN1 MAP3K7CL GNG5 FXYD5 LILRB4 PDS5B CCDC186 TMOD1 CYBC1 PDE4A USP15 VIPR1 C1QB STXBP2 OXCT1 IER5L COPZ1 GCSAM CSTA CENPM FLII KLHL6 NDUFB2 DAB2 RPL23 ASCL2 RPL4 UQCRH TOPORS SCAPER UBC SIDT2 NCOR2 BCL7C RPS11 CD300A IDH1 FLOT1 CD63 SH3RF3 SLU7 MED10 DYNLL1 ITGB1 DDX54 NCSTN FUS TTC3 ACTR2 DBI RTN4 TBC1D14 CNTRL CLEC11A FZD2 ARHGAP45 CD48 MIS18BP1 IDH3G ACBD3 RAB13 ROCK1 TPX2 B2M VMA21 RASGRP1 MICOS13 TAF10 YPEL3 ANKIB1 STK17B LYVE1 ITGAM ALOX5AP MCRIP2 PLBD1 ITGB5 TCEA1 SAT2 SEPTIN7 ARMH1 MTLN PICK1 ATP5ME PXN UBE2D3 WNK1 ECI2 IRF2 CCDC107 MRPL34 DNAJB14 SFXN3 LILRB3 POP5 MT-CO3 CIMAP1B ARID4A RSRC2 PTPRJ CNOT4 PHPT1 ITPR2 HMGA1 SNRPB2 NDUFV3 RPS2 GLIPR1 ZC3H13 CD69 ESCO1 GPATCH11 SBDS ATP6V0B ZFAT WDR81 CAPZA1 ARL6IP4 PEA15 PRR14L FOXJ3 PLEKHA1 POLR2A PTBP3 ANKRD17 MGAT4A GSK3B BRI3BP CHMP7 RAB3IL1 TARS3 UQCC2 DGKZ ZFHX3 MAN1A2 CTDSP1 FKBP8 IGSF21 ALKBH7 YY1 OGFRL1 EIF3K NFIC UVRAG ACADM DUSP1 NKTR JDP2 GOT2 RND3 BMP2K SCAMP2 SOCS4 TRIR RPS12 EFHD2 ANKRD10 RPL27A CLTB EIF2S3 DDX24 NCOA1 NUB1 NUDT16 ATP5MC1 FAM50A UBB ARIH2 TRANK1 DRAP1 RAB3GAP2 BTBD6 LDLRAD4 FCGR3A CISD3 PPDPF APMAP IRS2 PTPRO TGFBI GCC2 UFM1 RHOH RPL7A STK11 CHMP1A GPBAR1 MGAT4B ADAMTS2 LDHA RASGRP4 SF3B1 MAPK1IP1L IL13RA1 ARRDC1 DDX52 VPS28 UBA52 EPC1 MDFIC FAM107B NDUFA9 REL SRSF4 SYNE1 RASAL3 RNF115 ADD3 GPX4 FABP5 RFC1 HSPE1 SCPEP1 COLGALT1 GRK2 GIMAP4 SPSB3 SLC1A3 STT3B DUSP23 IL18 XRN1 DDAH2 CTCF RNASE6 BTG3 LHFPL2 CD86 ITGB2 SPATS2 SECTM1 PNPLA6 LARP4 SQSTM1 G3BP2 DPYD CDC20 FCGR1A C1GALT1 CTSC DPM3 ASCC3 HDIP1 CMKLR1 TMEM14C IRF2BPL SRGAP1 TXN ASNSD1 EVA1B MICU1 ZC3H15 RUBCNL RPL18A IFIT1 DYNLT1 MAPK3 CLEC12A QKI CCT8 DUSP7 RC3H1 JUNB NINJ1 NUP210 GDE1 LMO4 MT-ATP8 TSPAN14 PARP8 ZBTB20 MIIP SDCBP WTAP NUDT1 GPCPD1 DDB2 SCIN TMC8 HELLS TNFRSF13C CCNB1 FBXL15 SHARPIN DNMT1 SART3 GRN TSSC4 RXRA RBPJ DDX5 VMO1 C19orf38 ADGRG6 TMT1A BRI3 PPM1F PTPN11 RALBP1 FNIP2 ATP11B GSTZ1 SETD2 RHOG ERCC1 COX7C HSPA6 CASP4 DUSP6 PLEKHO1 C5AR1 TMEM238 COX8A ADH5 PSMB3 UTRN CLEC7A RNASE3 NDUFA1 ARFGEF2 RNASE2 CSF3R PRKACA LMF2 ZNF217 DNAJC5 CD40 RPS26 ARHGEF10L ARHGAP1 LGALS1 RPL29 BRWD1 RUNX3 TSPO CAMK1 DMXL1 COX6B1 DNAJC8 DLEU7 YEATS2 NUDT14 BBLN VSIR EID1 NDUFA2 TRMT10C DEAF1 KIAA0930 FRYL SLC38A2 BRD10 HADHA CCR2 THEMIS2 STK10 LAT C11orf58 MYBL2 PTPRC CALM2 KMT2C PDE4B SLC2A4RG RPS6KA4 MDM4 CCL5 BEX3 ZNF787 RBM47 GASK1B LAMTOR5 RIN3 ATP1B3 LTB KDM2A STARD3 TMEM154 ZFP36L2 RIN2 DUSP2 JCHAIN CCAR1 AKIRIN1 TPM4 RPSA TST DENND3 TNRC6C RNF145 UBXN11 GOLGB1 TCN2 NUSAP1 LAPTM5 DKC1 TNK2 UBE2H ERCC6L2 LGALS3BP TNFRSF1B RNF213 LDHB SYNRG CFAP298 LAMTOR2 TBCA ATP2B1 VENTX UTP18 TNFRSF1A BCL11B TPD52L2 RBM33 CLIP1 TNFRSF11A ZMYND15 RAN CCDC174 CXCL16 TUBA1B MYO7A RRAS AFTPH TRIOBP PRR13 SH3BP2 EIF3H ELF1 ENGASE CD79A TOP2A NAGLU MAP3K8 GALK1 IFITM3 ZBTB7B GET3 RAP2A PGAP6 IER2 CNOT1 TPCN1 CCDC69 ALOX15B RPS8 S100A8 ANXA2 ADAMTS10 ID2 RB1 MKI67 PRAM1 RGS13 STX7 COMMD6 CDK6 RPL26L1 PRDX5 ENG TNFAIP2 SBNO2 AOAH H1-3 GPR34 MVP AKT1 SMC5 MOV10 TPGS1 GOPC TPT1 PTPN22 RGL1 EMC10 MIDEAS GNG11 SLC38A1 CXXC5 FCRL5 CYP27A1 ORC6 GAS7 EIF3L USF2 ARL14EP NDUFB1 SPEN SERPING1 PIM2 AIM2 ATP6V0E2 MTIF3 SEC31A PAK2 TM9SF2 PPP4R3A ADAM9 LGMN CENPF GIMAP8 PFN1 HNRNPM ADA RPL39 LILRA6 FKBP11 PSMD7 CD37 NT5C3A ARRB2 MT-ND4L KCNQ1 AGTPBP1 CST3 SLFN5 PTCD3 CLEC10A TLR8 ARMC1 PHIP PLA2G15 RPS10 THEMIS MAGOHB MAML3 BEX4 SURF1 SMCO4 AASDHPPT DDX3X SERPINA1 ATM SLC2A5 IARS2 RPAP2 DDHD1 FKBP2 PRELID1 NENF AGO3 EHBP1L1 TOP2B CORO1A PGLS ATF5 NIPBL SH3BGRL3 DHX38 RRP15 METRNL EIF4H RPL10 LYZ METAP2 NPTN AP2A2 REEP4 ASAH1 NDUFV2 UNC93B1 KRCC1 PAIP2 WASF2 IFT57 PPIA RNASEH2B CTSZ NAGK CMTM6 MS4A4A GZMH EPB41 SET MIMS2 MGAT1 CD93 FAM20A RSBN1 NKAP MPLKIP FTH1 VCL ERBIN TPM2 NUDC JADE1 ATP5MK SMARCD1 TRIM22 RUFY1 ZBTB11 PLEKHM2 SAMD4A NUCB1 TMEM176A GNAS RALGPS2 RBM17 PRF1 SP140 CYCS PHF3 PLEC POLE3 CFLAR CLCN7 IQGAP1 WDFY3 TUBB4B TSLIG1 C3 TNRC6B UBR2 STEAP3 VIM HLA-DQA2 PIK3R1 DPP7 RPS4X PLXNB2 SCP2 TRIM8 NELFE CUL3 TAPBP PGK1 C1QC ANXA11 PAPOLA RAP1B RORA RPS6KB2 HIPK3 COPS2 CYRIB NAPRT IST1 LTC4S HNRNPH1 BACH2 TGFBR2 ANXA7 MAFB SH2B3 TSR3 KCNMA1 C1QA RABGAP1L OLA1 FAM133B PSAP PIP5K1C PPP1R14B CALM1 MAP3K3 IFI27 PPP2R2A GSDMD ETHE1 CD4 RBMX DYNC1LI1 PPP2R1A CSF1R TPI1 GNS EPS8 SF3B6 OSBPL8 S100A4 NDUFB9 BAX UBE3A NXPE3 OAZ1 MAPKAPK2 GZMA TMEM127 TMEM106A NDUFS8 LRBA MYSM1 CD68 DSC2 STAG1 TNFRSF10B SF3A3 COMT ZDHHC7 RHOC UBAC1 GUK1 MIER1 CAST CYFIP1 FCN1 CISD2 PAN3 LRCH4 SORBS3 SS18L2 EP300 PKN1 YWHAZ HHEX TMIGD3 FAAP20 NCBP3 DGCR6L ATP6V0E1 SPCS3 TEX264 TP53INP1 ENTPD6 CD82 SAP30 ZFPM1 NOTCH2 SFPQ TRA2A PLXDC2 SEL1L3 USP34 SLC25A4 PRNP FUCA1 RPL23A GMDS PDGFB LAMTOR4 SLTM MECP2 NKG7 DNAJA1 DDX60L DIS3 CDC42SE1 RASGRP3 DNTTIP2 AGPAT3 BANK1 CKS1B USP8 HAVCR2 RPS9 MLH3 USP28 RAB32 SUN2 PPP2R5E SHTN1 DEK AIP TOP1 FRA10AC1 HSPD1 HAMP PRPF40A PFDN6 UBE2V1 CLIC1 ANP32E SLC38A10 SOAT1 CCDC88B EMP3 SLC7A7 IER3 CTSA CYB5R1 MRPL21 RSRC1 RPS5 ITGA5 SELENOW YME1L1 VNN2 DAGLB LMAN1 HNRNPF CD2AP DNAJC4 CMC1 FCHO2 IRAK3 ETNK1 PPIG BTF3 SPP1 HP1BP3 CXCR3 CHD6 DGAT1 MYO1F MARCO PPP1R9B TMEM131 ATP5IF1 VAPA FAM89B JUN OAS3 ATP5F1B PLAAT4 CD81 GPBP1 EIF5 DMTF1 TNFSF13B ZMYND8 FIS1 AKIRIN2 SELENOP COMMD8 TIMP2 IFI44 MESD DESI2 CYTH4 CRTAP MFGE8 SRSF5 WAPL PCM1 LILRB2 ZFP36L1 CTNNBL1 JAML UBR5 TFPT TNRC18 IL1R2 SP110 ATP6AP1 GIMAP6 KLHL24 BTAF1 DDIT4 ZBTB24 CTDSP2 TRABD BAZ1A EIF1AX ACTB FBXW5 MOB3A TOR4A RHBDF2 EZR GPAA1 LRRC25 CHD1 TMUB2 P2RX7 BAG6 NME3 MLXIP BTBD2 RASSF2 DGKD IL16 NEDD9 ICE1 ODC1 PRKCB BCL10 RNF130 ABI3 SAMHD1 RPL21 TIMP1 ANPEP ACSL1 TMED10 EPHX1 HLA-DPB1 STUB1 ILK CCT4 CRYL1 ZBTB1 FOLR2 DOK2 LMO2 TSC22D3 DDX42 RPL13A NSMCE1 ZFC3H1 RABEP1 SRSF7 CD163 PIP4K2A SPNS1 MBD2 RNASE1 FN1 RPL37 HRH2 LST1 ZC3H14 RPLP0 SUB1 IFI44L TMEM258 PNPLA2 IFFO1 UPP1 SORT1 SPRED1 PSMB4 GNAQ ZCCHC10 FRMD4B IL17RA AAK1 RPS28 PMAIP1 NUCKS1 KLF12 MEAF6 NUMA1 MGST3 GPATCH8 APOE HNRNPU RACK1 GTSF1 FCGBP MYO1G MPP1 BPTF HLA-DOB ARAP1 SEC61A1 CPNE2 MARCKS PINK1 PSTPIP1 LAMP1 TMOD3 ATF7IP TMX4 HNRNPK TMEM183A SRP68 FLNA ABCE1 OTULIN BCAS4 CEMIP2 FZD1 RPS6KA1 CRELD2 GRK6 PSMB2 CEBPA MYOF USP3 MACF1 HSPA1A HNRNPA1 G6PD CLEC4E PIK3R5 ATP13A2 CYLD SH3GL1 CENPX FCGRT LAG3 RBBP6 PNISR HES6 FAM78A VCAN SMC1A SPTLC2 CHCHD10 PHC2 UBL5 CCNT1 PCMT1 PHYKPL RPF1 MSRB1 COPE DERL3 SCARB2 GRINA AGFG1 RPL8 TMBIM1 C1orf162 PTPA MAP3K11 USB1 TMEM179B CWF19L2 TBL1XR1 ARID1B CD22 TRIP11 SSNA1 REEP5 AGAP3 SCN1B SRPRA MID1IP1 NPAT ZNF770 PPP4R3B NUDT3 PTPRE PEAK1 LRP1 SLC9A9 AP2S1 CTSB RPL7 DNAAF9 LRPPRC PEPD MTRFR TPM3 IMPDH1 AFF4 WDFY2 IFNGR1 PPP1R12C RPS16 ANTKMT ADISSP LAIR1 ATP5F1D MITD1 IRF7 ZC3H7A CD3G DGKA LYL1 RNF13 PTTG1 GLB1 TSPAN4 SLC12A7 ADAM15 ASB2 ZFYVE21 SLC7A5 RNPS1 EIF3M RSU1 BZW2 CTTNBP2NL BLOC1S1 RNF141 NTAN1 BUB3 NCF1 BRD4 CDC73 CD19 PYCARD HLA-DMB SDF2L1 RNPEPL1 ARFGEF1 ZNF385A LARS1 UBXN1 CYBA LRPAP1 JMJD1C GZMK SMARCB1 KLRB1 AP1S2 RGS10 PKN2 CCDC88C IRAK1 GOLGA3 PGD CAPG UPF3A SIRT2 MS4A7 HLA-C IL32 UFL1 TP53I3 ITM2B HMGB1 AIF1 BIRC3 MED13 LRP3 A2M ZKSCAN1 PAK1 KAT6B HK1 ATP5MF ABTB1 PPP1R10 RIPOR2 ARL4C GPNMB ADGRE5 MKNK1 HSP90B1 CSTB NHP2 FTL H3-3A ANP32A PLK3 NDUFB7 PHF20L1 MOB1A SLAIN2 STAT3 SLAMF8 TDG DNAJC10 RPS24 NKIRAS2 CMTM3 PAPSS2 PAX5 ATP6AP2 IL7R EHD4 KCNE3 RPL36AL EIF4G1 FOS DNAJC1 B3GAT3 TYMP UQCC5 TNFRSF25 MGST2 MANF PLXND1 MPC2 SEC11A R3HDM2 TRADD ESRRA FUCA2 FTSJ3 CDK11A MRPS18C CD14 NDUFA11 BCL2 TANK KTN1 MAF1 EIF3J MAF ACTG2 NAP1L4 STOM TC2N TUBA1A HCST RASSF1 CDCA7L PRKCSH RPS19 PSTPIP2 HEXA TTN MON2 CLPX MBNL1 RNF19A ACIN1 INO80D MS4A6A SLC27A1 PDE7A ILF3 XRN2 RFTN1 RBM26 CAPN7 FCER1G ZNF207 FHL3 SIPA1L1 SAP25 CDKN1A PTAFR N4BP2 NCOR1 ATP6V0A1 ARHGAP27 RBM22 GON4L BAZ2A GPSM3 RPL10A TMCO1 ABHD17A ARPC3 COMMD9 NPEPL1 MYH9 GLIPR2 AKR1A1 NOP58 GBP1 ARL6IP5 GRHPR APOC1 KRAS SMDT1 NCF4 BCKDK MLXIPL MFNG REX1BD PI4K2A CBLB ROMO1 PSMD1 ALDH1A1 LYPLA1 TRIB1 RIPOR1 MACROH2A1 IRF4 OSBPL1A RPL36A NDUFS6 ISG15 RFLNB VSIG4 GAMT EPB41L2 SVBP RAC1 EED LYAR TOX4 IGL PLAAT3 PLXNA1 VEGFB KHDRBS1 AGL IFI27L2 UQCR11 RPL26 CWC22 FGL2 RCBTB2 XRCC6 ZNF358 PRDM1 TCIRG1 HSPH1 ADAP1 ME2 STAT1 STING1 SNX6 ARHGAP9 FADS1 AP1B1 SEC63 PTMA SLC39A1 RASSF6 HIVEP3 ATP5PO FAM204A NONO MZB1 ALDH3B1 LTN1 SAT1 SNX2 SPIB CD52 MCRIP1 FUOM CTBP2 UBE2M JUND WBP11 BIRC5 MYD88 CCND2 FADS3 PILRA FAM20C CD300C OGA NFAM1 CDKN1C NSD3 C16orf54 ANP32B RETN LRRFIP1 SLC16A7 TLE5 RGS16 NIN ARHGAP22 SLC66A2 RNPEP RGL2 TKT CDKN2D ASH1L QSOX1 GMFG PPP2R5C RHOB SWAP70 MAPKAPK3 HLA-A BBX RAB30 NAGA CR1 NFX1 ATAD2B MT-ND3 ZDHHC21 CYBB TRAM1 LCK WBP2 NMT2 MAP2K2 NOP53 PIEZO1 POLR2K TLR5 SLCO2B1 SHISA5 PLIN2 TAGAP CENPU EAPP ATG4B RPL11 DYRK1A IKZF1 EZH2 HMOX1 COLEC12 CLEC5A ZNHIT1 TSPAN3 CTSH GPAT4 C9orf78 UBXN2A FAU METAP1 UBE2K PLSCR1 USP47 UBA6 CELF2 AFF3 TMEM147 LTBR COPRS CREBL2 STAB1 ARHGDIB FAM13B VMP1 PARP14 HLA-DQA1 MAP7D1 H1-2 CD72 ADCY7 RPS6 SELENOF ETV5 RPS27L TESC BST2 RBP7 ECI1 NCF2 TRIM28 FGFR1OP2 MRPL41 ST13 VAMP5 SARAF DYNLRB1 MDN1 SUGT1 LRMDA CCT2 ETS2 MDH1 APLP2 SETX SFXN1 PDXK RPS13 AKR1B1 GSN DIAPH1 MARK2 LSM3 NDUFS1 RAB3D IFI6 NDFIP1 HEBP1 CCNDBP1 CNOT6L CLTC PGP FUBP1 SMC2
Column: 13073_2022_1110_MOESM6_ESM.xlsx-myeloid2-gene
Caption: We merged the data from all samples with batch correction and thereby obtained 73,89**6**  Additional file 6: Table S4. Top markers of the general clusters

Genes (811): SLAMF7 RPS5 SOX4 SPPL3 CPNE3 CEBPD SUSD6 MAT2A SEPTIN1 LAPTM5 ZBTB33 HNRNPAB RASSF2 ADAP2 LRRK2 ARFGEF1 MT-ND3 DBN1 HNRNPR PTPN22 RTN4 VPS35 MT2A CBX6 ATP2B4 CMIP RPL36 RPL26L1 PRMT2 REV3L VSIR ARPC5 GNB4 SLC46A3 GGCX EBF1 MCUR1 POU2F2 PSAP RPS9 KIAA1958 PTK2 RPS4X AP2S1 MYEF2 KLF10 HLA-DQB1 CLASP2 SERPINF1 KDELR1 ZYX LCP1 EHD4 IFNGR1 FAR1 CHKA CDH2 CORO1A SLCO3A1 KATNA1 CADM1 SLK NRDC IDO1 CD79B MT-ND2 SCRN1 OGFRL1 CD72 RAB8B DCUN1D1 AOAH TNKS2 PSME1 RNH1 NOTCH2 SERTAD2 GNA12 NUDT16 TGFBI CTDSPL2 BCL6 PLXDC2 SFT2D2 TSPAN2 HLA-DPB1 PLCB2 SYK EXOC6 RNF213 TACSTD2 ADA BLVRB AP1S2 PARP4 ZFAND5 IQGAP1 RIPOR1 NBEAL2 CD22 MYCL ATP6V0A2 ERCC6 NUDT3 BRD7 BROX LGALS9 SERTAD3 ATP1A1 HEBP2 ADD3 PTTG1IP NAAA TESC CTNNBIP1 KLF2 FMNL2 MARCHF1 NMT1 EIF5B SLC71A2 EIF2AK4 REPS1 SLC9A7 SERPINB1 AUTS2 TYMP BANK1 ENPP4 BID EHF CPQ NUCB2 OSBPL8 KPNA3 ACTB VAMP8 KCNK6 CAP1 ANPEP CD53 ATP6V1D TP53RK ZNF467 CD82 PTPN2 DIAPH1 SPOPL PON2 GPR171 BIN1 MBNL1 CRTAP TRPS1 IMPA2 SGK3 UBE2R2 AIF1 IFT20 ALOX5AP ABRACL LSP1 RDX FAM20B CLNK PTPRE NFAT5 HLA-DQA2 PRR14L UCP2 RGS13 LDLRAD4 BST2 APOBR MYD88 MGST2 RAB7A SLC1A5 NDUFC2 CAPZA1 DTX1 PACS2 SRGN GOLGB1 INTS10 TTC3 ARPC2 OAT CNTRL RAP2B TAP1 SUB1 EFHD2 IL1R2 RPS27 CAT RGS16 VPS28 DST PAK2 MAN1A1 GGNBP2 PPP1R14B RPLP0 SPIB CARD8 C1orf21 SERPINB6 BLOC1S6 FNBP1 LTB NOPCHAP1 RPSA DECR2 PAK1 GDI2 MYLK FCRLA LAP3 CSNK2A1 NAP1L1 FKBP5 P2RY13 LITAF SAT1 MPST SLC25A24 RAB11FIP1 RPS29 CD19 SIT1 FZD3 CLEC9A HLA-C SELPLG PLEKHA5 RPS27A CLEC2B BOD1L1 PSME2 COTL1 GMDS PGLS SEC11C GNA15 CCND1 PFDN2 THBD CAMK2D PACS1 MTDH CYLD HLA-DMB DUSP23 APAF1 COL4A4 ADCY7 ITSN2 C1orf162 EIF4G3 RPS4Y1 S100A4 NCBP3 CLIC2 NET1 MIF LYZ NEDD9 EZR SIRT1 ZNF562 DOCK2 RGS10 CHPT1 P2RY6 SLC6A6 GLIPR1 RPL17 CYB5R3 CAMK2G QKI MICAL1 HLA-DPA1 RICTOR SPINT1 FCHSD2 ATP5MJ ID2 WDFY4 CST3 ATP6V0E1 ITPR2 GCSAM SIRAL2 NCKAP1L CRYBG3 CLNS1A PF4 ADA2 H1-3 CD4 MYBL2 RUFY3 ZDHHC2 CDK6 CD27 PRDM1 HACD4 CD79A RPS6KA3 BLK SEC11A S100B NSMAF TMEM14C SRI KDM2A H1-10 LY86 GRHPR CSF2RA FLT3 CCR7 PLPP1 CD52 RPL34 ACTR2 TCF4 GCLC SLC25A29 PACSIN2 FLNB ARHGEF6 RPS19 IKZF3 ETV6 RALGPS2 CANX PIM2 PDIA2 NCF1 WAPL CXCR4 ARHGAP5 OAZ1 CNN2 GSN BACH1 PLAAT3 ELOVL5 PICALM MACROH2A1 SLC25A28 H2AC20 HLA-DOA DNAJC4 SERPINF2 EEF1B2 ZNF366 DAPP1 MSL3 TRIM22 CD74 DNAJC13 TAGLN2 CASP2 SKAP1 BASP1 FNIP2 CHD6 GM2A SLC41A2 MCL1 HTT ARHGAP25 PRCP YWHAG ADISSP PTEN UBB MYL6 SLAMF8 ACTG2 TXNIP SLC9A9 COX7C EXOC5 BCAS4 ANTXR2 GRK3 MT-ND1 MPEG1 TNFRSF17 IRF2BP2 DOP1A PPM1M TPMT BEX3 AGPAT1 ZMIZ1 GSE1 SELENOW GRN LGMN DSTN GAS7 TCL1A ZNF641 GNG5 KIF16B RBM3 TNFAIP2 DNASE1L3 RPL10A H3-3B LACC1 RPL32 TPM2 LPXN HLA-DRB5 AIG1 ZBTB44 RHOF TMX3 MS4A1 JCHAIN PITPNA IL18R1 RYBP CD302 NIBAN1 TMEM273 ITGB1 NAGA RPS24 PIK3CB TRIT1 JAML CCNI ATRX FEM1C PTGES2 XCR1 SPOCK2 EVI2B CCDC126 STK32C NHLRC2 MTPN CSNK1A1 PPT1 FOXN2 DPP4 RALB ACTG1 GIMAP4 SMARCA5 CCNB1IP1 FAM89B ARCN1 CSTB SAMHD1 APP PAXX TRERF1 MS4A6A ITGAX CTSZ APOL3 ROCK1 SWAP70 NAV1 TAB2 ZNF711 CALR RGCC CDCA7L KAT6B LPCAT2 MYADM ST6GAL1 LYRM4 CASP4 RAB7B PSMB9 RBM38 MFSD1 BTG1 ZFHX3 TRAM1 AIDA APH1A MIEN1 LDLRAD3 DOCK10 NIBAN3 SLC24A4 P2RY14 FUCA1 RHOH KCTD12 SLC38A2 FAM117B RPL23 ANXA5 COMT FCGRT CPPED1 HADHA RHOC TMX1 IFT57 AMD1 CTTNBP2NL DNAJC15 ACSL5 TPP1 WAS CLIP1 DENND1B FOS IGL HLA-DRA GNAQ EGLN3 TLN1 ANXA2 ITGAE HMGB2 ABHD2 GNAS TMEM165 CD48 ZDHHC17 PLBD2 PLEK BAG5 RBPJ ALKBH7 PPY ARF6 SHTN1 EHBP1L1 GPRIN3 MRE11 ERAP2 ARID5B NEGR1 RAB33A HAVCR2 ITGB2 LIMA1 MTMR10 VCPIP1 CYBB HIPK2 RPS18 MTERF2 CD93 BICD2 MAP2K6 RIN3 ITGA4 PRKAR1A DHRS3 DOCK7 HLA-DOB CEP350 DDX3X VAC14 SH2B3 VIM RAC2 SYNE2 FAM120A WASF2 MAP3K4 RAC1 NCOA7 PDP1 CAPZB HPS5 CAMK1D DICER1 S100A10 FCMR NCALD LASP1 CDC42 FKBP11 CSRP1 HLA-DRB1 CUX1 RPS11 ZFP36L1 FGD2 SLC2A5 ACAP2 DUSP2 CCDC112 IGFBP7 ST8SIA4 NDUFV2 TMSB4X PCMTD1 PLXNC1 ZNF385A MYO5A GNB2 LRRK1 ATP5F1E OTUD6B CCSER1 MTIF3 LSM6 AFF1 LGALS2 USP46 POU2AF1 LGALS1 BATF3 YWHAB TNFRSF13C MNDA TXN STX12 LMO4 USP53 RAB31 RNF144B OXSR1 LPP CD37 SNX6 HRH2 ELMO1 BLTP3B TSPAN3 GOLIM4 RPL13A CCT6A EP300 RPS23 HSDL2 CCDC6 N4BP2 HLA-DQA1 BCL2L11 RPL3 CENPM CTBP2 VMO1 M6PR TGOLN2 SLC31A2 CDV3 SMARCB1 FKBP15 ETS2 PCNX2 SULF2 SLC25A3 LCP2 SEL1L FKBP1B CNTLN ABCA1 ZEB1 GNB1 INSR TPM4 LYN MZT2B GPAT3 PREX1 CLTB BLNK ALDH2 SEC24D LAMP1 OSBPL10 H3-3A FGL2 CYB5R4 SCAMP1 FADS1 MT-ND4 SNX3 LPGAT1 PAX5 SERPINB9 C9orf72 ETS1 RAB32 CPVL MRC2 VPS13C SMCO4 ATG3 SLC8A1 JAK2 RPL41 TAOK3 ATL3 LCOR KDM1B CLEC7A RPL22 NIPAL2 MYOF MAP3K2 CBL CD2 TNFSF13B CD86 TRIP12 SPATS2L HDAC9 TBC1D9 TMED10 TSC22D2 EIF4EBP1 VAV3 TMEM14A TMEM65 ROGDI TET2 GSTP1 PPA1 KDSR PNOC MZB1 PYCARD B2M MED13L MYO9A ENPP1 INIP FCRL2 GPR65 LRRCC1 APOD PLEKHO1 BTLA ZBED3 PTMS CLCN4 CKLF DLGAP4 MIS18BP1 KIAA0930 CD3D GNAI2 S100A11 DPYSL2 PLEKHM3 DYNC1H1 INPP5F RPL4 NCOR2 IRF8 EPSTI1 RAB11A CEP164 CXCL16 C1orf54 CAPRIN1 CLEC2D HCLS1 AFTPH APPL1 APBB1IP IL6R UBE2K RNASE6 HLA-B ACTR3 RCSD1 ACER3 CYRIB PTBP3 DYNC1LI1 RHOG TPM3 DERL3 SPI1 ASAP1 UVRAG KPNA4 REEP3 RPS26 MRPL19 CERS6 UPK3A NFE2L3 PLCD1 IQCE CEP170 CBFA2T3 EEA1 ALCAM GTSF1 DEK CCNG2 CCDC88A VPREB3 ISG20 CYFIP1 TMSB10 ACTN1 SLC25A5
Column: 13073_2022_1110_MOESM6_ESM.xlsx-mDC1-gene
Caption: We merged the data from all samples with batch correction and thereby obtained 73,89**6**  Additional file 6: Table S4. Top markers of the general clusters

Paper: PMC9509601 (part 2 of 7)
